Gene lists read by software from the paper's tables and supplementary files (Rummagene). Names were converted to human gene symbols, whatever the organism studied; row order is not kept.

Genes (223): ABHD1, ACSL1, ACTR5, ACVR1, ADAM12, ADCY5, ADPRH, AIM2, AKAP12, ANK2, ANKRD54, APBB1IP, APTX, ARMC5, ARPP21, ASCC1, ASTE1, ATP1A1, BCL7B, BDNF, BHMT, C22orf39, C2CD4A, C2orf69, CA12, CACHD1, CATSPERT, CCAR2, CCDC102B, CCNP, CEP63, CES4A, CH25H, CHD1, CHURC1, CIB1, CMTM2, CNTNAP2, COMP, CPM, CRNKL1, CYFIP2, CYP7B1, DAP3, DCHS2, DHX40, DICER1, DIMT1, DTNA, EDNRA, EFHD1, ELMO1, EN1, ENPP3, EPB41L2, ESRRG, ESYT3, EVX2, EXPH5, FAHD1, FAM174B, FAM24B, FGGY, FLI1, FOXP1, FOXP2, GALNT2, GAS7, GBX2, GLE1, GLI2, GNAS, GSTO2, GSX1, GTF3C2, GUCY1A2, H1-3, H2BC9, HAL, HCN1, HEXA, HNRNPF, HOXB3, HOXD12, HOXD13, HOXD8, HOXD9, HPS4, HSF4, HSPA4L, IDH3B, IFIH1, IFIT2, IL12RB2, IZUMO1, JCAD, KCNC3, KCNK13, KIAA1217, LATS1, LBH, LHX6, LIMK1, LIPG, LRAT, LRCH3, LRRC8D, LYPD5, MAIP1, MAJIN, MBOAT2, MED17, METTL8, MGA, MMAA, MRFAP1, MTNAP1, MYO5B, NADSYN1, NAF1, NFIX, NFYC, NIP7, NLGN3, NOBOX, NOX4, NWD2, OAZ2, OLFM1, OLFML2A, OPA3, OR2L13, ORAI3, OXTR, PAX6, PCDHGB7, PCSK9, PDE4D, PDGFRA, PET100, PFDN2, PLEC, PM20D1, PNPLA5, PPP1R35, PPP1R3C, PRDM1, PRELID3A, PRKAR1A, PRPF4, PSCA, PTCD2, PTGES3, RABGEF1, RAD50, RAPGEF2, RASA3, RBM38, RCAN2, RET, RFC2, RGMA, RILPL1, RPL24, RPL41, RPS11, RTBDN, RTN4, SACK1G, SEC24A, SLC12A8, SLC20A2, SLC30A10, SLC39A14, SLC39A8, SLC47A1, SLFN12, SLFN5, SMTNL2, SPDYC, SPINT1, STARD4, STAT3, STMN1, SYN3, SYT14, SYT5, SYT6, TANGO6, TBC1D1, TIAM1, TMEM203, TMEM229B, TMPRSS7, TOM1, TOR1A, TP63, TPM1, TPRKB, TPTE, TRIM2, TSACC, UBALD2, UBE2E3, VAMP5, VOPP1, WARS1, WDR97, ZCWPW2, ZDHHC16, ZEB1, ZNF10, ZNF331, ZNF454, ZNF529, ZNF544, ZNF550, ZNF565, ZNF606, ZNF688, ZNF701, ZNF747, ZNF785
Column: NIHMS2136570-supplement-Table_S3.xlsx-Hypermethylation-Hypermethylated_genes_Fib_iNSC

Genes (2282): AAAS, AAMDC, ABCB8, ABCC10, ABCC12, ABCG2, ABHD3, ABHD5, ABHD6, ABHD8, ABI3, ABRA, ABRACL, ABRAXAS2, ACADL, ACADM, ACAT2, ACBD6, ACE, ACOXL, ACP7, ACSF2, ACTA2, ACTN2, ACTN4, ACTR6, ACVR1B, ADAM19, ADAM23, ADAMTS13, ADAMTS17, ADAMTS2, ADAMTS7, ADAMTSL3, ADARB1, ADCK5, ADGRE5, ADGRG1, ADGRG6, ADGRV1, ADIRF, ADK, ADRA1A, ADSS1, AEBP1, AFAP1, AFG1L, AFG2A, AFG3L2, AGA, AGAP1, AGAP3, AGK, AGO1, AGO4, AGPAT3, AGXT, AHCY, AHCYL2, AIF1L, AIG1, AIP, AIRIM, AK4, AKAP10, AKAP5, AKIRIN2, AKR1E2, AKR7A3, ALDH18A1, ALDH1A2, ALDH1L2, ALDH3A1, ALDH3B1, ALDH5A1, ALDH8A1, ALG9, ALKAL1, ALKBH7, ALPK2, ALS2CL, AMD1, AMPD2, ANAPC2, ANKEF1, ANKRD1, ANKRD33, ANKRD40CL, ANKRD44, ANKRD45, ANKRD53, ANKRD55, ANKRD60, ANKRD9, ANKS6, ANPEP, ANXA3, ANXA7, AP2S1, AP3M2, AP5M1, AP5S1, APC2, APEH, APOC1, APOL1, APOL2, AQP1, AQP11, AQP9, ARHGAP24, ARHGAP26, ARHGAP8, ARHGEF3, ARHGEF38, ARHGEF7, ARL5C, ARL6, ARMC1, ARMC3, ARMC7, ARNT, ARNT2, ARPC2, ARRDC3, ARSA, ARSB, ARSI, ASB6, ASCC2, ASCL5, ASIC3, ASPSCR1, ASS1, ASXL2, ATF6, ATOH7, ATP11B, ATP2B4, ATP5F1A, ATP5PO, ATP6V0C, ATP6V0E2, ATP6V1C1, ATP8B1, ATRIP, ATXN10, ATXN7L3B, AUNIP, AURKA, AVPR1B, AXIN2, AXL, AZIN2, B3GALT6, B3GAT2, B3GNT2, B3GNT4, B4GALT3, B4GAT1, BAALC, BACE1, BANP, BARX2, BBC3, BBS4, BBS5, BCAR1, BCAS4, BCAT1, BCAT2, BCL2L10, BCL2L11, BCL2L13, BCO1, BCO2, BCR, BEAN1, BEST4, BFSP1, BGLAP, BHLHE22, BID, BLCAP, BLMH, BLTP3B, BLVRA, BMF, BNIP3L, BPTF, BRF1, BSCL2, BSG, BTBD18, BTBD9, BTF3, BUB1B-PAK6, BUD23, BZW1, C10orf105, C10orf95, C11orf24, C11orf52, C12orf75, C14orf132, C14orf39, C16orf46, C16orf86, C17orf58, C17orf75, C1QTNF1, C1QTNF7, C1orf198, C1orf35, C1orf53, C1orf87, C20orf144, C20orf204, C22orf23, C2orf42, C2orf72, C2orf80, C4orf36, C5orf22, C5orf52, C8orf34, C8orf88, C9orf50, C9orf72, CA13, CA8, CABLES1, CACFD1, CACNA1B, CACNG2, CACNG3, CACUL1, CALD1, CAMK2A, CAMK2N2, CAMKK1, CAMKK2, CAMKV, CAMSAP1, CAPG, CAPN2, CAPN3, CAPN5, CAPS, CAPZA2, CARD10, CARD16, CARD9, CARNS1, CASP2, CASP7, CASP8, CAST, CASTOR1, CAV1, CAV2, CAVIN2, CBLN1, CBLN2, CBX2, CBX7, CC2D2B, CCDC102A, CCDC110, CCDC112, CCDC124, CCDC134, CCDC14, CCDC159, CCDC170, CCDC174, CCDC187, CCDC38, CCDC62, CCDC74A, CCDC8, CCDC87, CCDC88C, CCDC9, CCDC91, CCKAR, CCL19, CCL24, CCNA1, CCNB1, CCNG2, CCNI2, CCRL2, CCT6B, CD274, CD320, CD83, CDC14B, CDC16, CDC42EP3, CDCA7, CDH13, CDH18, CDH23, CDH26, CDHR2, CDK10, CDK12, CDK14, CDK2AP1, CDK5, CDK8, CDKL2, CDKL4, CDKN2A, CDNF, CDO1, CDPF1, CDR2L, CDT1, CEL, CELF1, CELF3, CELF6, CENPN, CEP112, CEP131, CEP250, CEP295, CEP97, CERS2, CERS4, CFAP157, CFAP251, CFAP276, CFAP43, CFAP45, CFAP92, CGAS, CGB7, CHAC1, CHAD, CHAT, CHD1L, CHD6, CHDH, CHFR, CHI3L1, CHMP1B, CHMP3, CHN2, CHODL, CHRNB3, CHST12, CHST15, CIAO2A, CIB2, CILP2, CIMAP1B, CIMAP2, CIT, CITED4, CKAP2, CLDN11, CLEC2L, CLEC3B, CLGN, CLIC5, CLIC6, CLINT1, CLIP4, CLN5, CLN6, CLSPN, CLSTN1, CLSTN2, CLTCL1, CLU, CLYBL, CMC1, CMKLR1, CMSS1, CMTM3, CMTM4, CMYA5, CNGB3, CNNM4, CNR1, CNTFR, COBL, COCH, COG5, COL15A1, COL27A1, COL4A3, COLEC10, COPB1, COPRS, COPS7B, COPZ2, CORO1A, CORO1C, CORO2B, COX16, COX5A, COX5B, COX7A2, CPAMD8, CPD, CPEB3, CPLANE1, CPVL, CRCP, CREB3L4, CREBBP, CRHBP, CRIP3, CRISPLD1, CROCC2, CRTAP, CRY2, CRYBG1, CS, CSMD3, CSNK1E, CSNK1G3, CSPG5, CSPP1, CSRNP1, CSRNP3, CSRP1, CTAGE1, CTBP2, CTF1, CTNNB1, CTR9, CTSA, CTSC, CTTN, CTXN2, CUL1, CUL9, CUX1, CXCL12, CXCL6, CXCR4, CXXC5, CYB561D2, CYB5B, CYB5R1, CYB5R2, CYB5R3, CYGB, CYP11A1, CYP1B1, CYP26A1, CYP27C1, CYP4X1, CYP51A1, CYTH1, CYTH3, DAD1, DAND5, DAP, DAW1, DAZAP2, DBX1, DCAF12, DCAF15, DCAF4, DCDC2C, DCLK1, DCLRE1A, DCTN1, DCTN2, DCTN3, DCXR, DDX10, DDX46, DDX56, DDX59, DEDD2, DENND1B, DENND4A, DEPP1, DERL1, DEXI, DGAT2, DGKD, DGKE, DGKI, DGLUCY, DHCR24, DHCR7, DHDDS, DHDH, DHRS12, DHX15, DIRAS1, DIXDC1, DLD, DLEC1, DLG1, DLGAP1, DLK1, DLST, DLX4, DMAC2L, DMBX1, DMC1, DMPK, DMTN, DNAAF1, DNAAF11, DNAH3, DNAJA2, DNAJB1, DNAJB14, DNAJC13, DNAJC24, DNAJC7, DNASE1, DNASE1L2, DNER, DNM3, DNMBP, DNMT3A, DOCK1, DOK4, DOK7, DPF1, DPP7, DPP8, DPPA5, DPYSL3, DRC1, DROSHA, DSCAML1, DSE, DSP, DUOXA1, DUS1L, DUSP18, DUSP19, DUSP22, DYDC1, DYNLL1, DYNLRB2, DYNLT5, DYRK1A, E2F4, EBF4, EBPL, ECE1, ECHDC1, ECSIT, EDARADD, EDRF1, EEF1A2, EEIG1, EEIG2, EEPD1, EFCAB10, EFCAB13, EFHB, EFR3A, EGFL7, EGFLAM, EGFR, EHD3, EIF2AK2, EIF3A, EIF3E, EIF4H, ELAC1, ELAVL3, ELF3, ELMO3, ELOF1, ELOVL3, EMID1, EMILIN3, EML2, EN2, ENG, ENHO, ENKD1, ENPP5, ENTPD7, ENTREP1, EPAS1, EPB41, EPB41L1, EPHA10, EPHA2, EPHB4, EPHX1, EPS15, EPS15L1, EPS8, EPSTI1, ERAP1, ERCC2, ERG, ERGIC3, ERI2, ERICH5, ERICH6B, ERLIN2, ERLN, ERMAP, ERMN, ERMP1, ERN1, ERN2, ERVH48-1, ERVMER34-1, ESCO1, ESM1, ESR2, ESRP1, ESRP2, ESYT2, ETF1, ETFDH, ETS2, ETV7, EVA1B, EVA1C, EVX1, EXD3, EXOC3L2, EYS, EZR, F10, F2RL1, F3, F7, FADS2, FAM107A, FAM111A, FAM124A, FAM13C, FAM149A, FAM162B, FAM163B, FAM169A, FAM181B, FAM193B, FAM20B, FAM219B, FAM227A, FAM32A, FAM43A, FAM76A, FANCI, FARP2, FARSA, FASTKD4, FBLN1, FBXL22, FBXL5, FBXO17, FBXO21, FBXO31, FBXW9, FCGRT, FCHSD1, FCRL6, FES, FEZF1, FGD3, FGF21, FGFR1, FGFR4, FHIP1A, FHL2, FILIP1L, FKBP1B, FKBP7, FKBP8, FLCN, FLOT2, FLT3LG, FLYWCH1, FMN1, FNBP1L, FNDC3A, FNDC5, FOLR1, FOLR2, FOXA3, FOXC2, FOXD4L5, FOXI2, FOXI3, FOXL2, FOXL2NB, FOXN1, FOXN3, FOXRED1, FOXS1, FRAT1, FREM3, FRK, FRMD3, FRMD4A, FSCN2, FTCDNL1, FUCA2, FUOM, FXYD1, FYCO1, FYN, GABPA, GABRB3, GAL3ST1, GALE, GALNT14, GAN, GANAB, GAPDHS, GAREM1, GARIN5B, GARNL3, GATA2, GATA5, GBF1, GBGT1, GCLC, GCN1, GCSAML, GDF9, GFI1, GFM2, GFOD1, GFRA1, GGTA1, GIMD1, GINS3, GJB6, GLB1L, GLCE, GLDN, GLI4, GLIPR2, GLIS1, GLRA1, GLTP, GLUL, GMFG, GMPR2, GNMT, GNRHR, GNS, GOLGA3, GOLT1A, GOPC, GPAT4, GPATCH3, GPD1, GPIHBP1, GPNMB, GPR132, GPR149, GPR158, GPR176, GPR180, GPR21, GPR37L1, GPR68, GPSM1, GRAMD2B, GRB14, GREM2, GRHL2, GRHL3, GRHPR, GRM4, GRM6, GRN, GRTP1, GSC2, GSDMC, GSKIP, GSN, GSTCD, GSTM5, GTF2A1, GTF2H5, GTF3C4, GTPBP2, GTPBP3, GTSF1L, GUCY1B1, GUK1, H2AC13, H2AC14, H2AC25, H2AC7, H2AC8, H2AX, H2BC3, H3C12, H3C6, H3C8, H4C12, H4C13, H4C4, H4C5, H4C6, H4C9, HAAO, HABP4, HACD1, HACD4, HADH, HAUS4, HBS1L, HCN4, HCRT, HDAC11, HDAC3, HDGFL3, HECW1, HECW2, HELZ2, HEMK1, HERC1, HERC6, HEXIM1, HEXIM2, HHATL, HHEX, HIF3A, HIGD1A, HIP1R, HJURP, HLF, HLX, HMBS, HMCN1, HMGA1, HMGA2, HMGN1, HNF4G, HNRNPU, HOATZ, HOMER2, HOMER3, HOXA1, HOXA13, HOXA7, HOXB13, HOXB2, HOXB4, HOXC11, HOXC5, HPSE, HRCT1, HRH1, HSD17B14, HSF2BP, HSP90AB1, HSPA12A, HSPB3, HTR2B, HTRA1, HTRA2, HTRA3, IAH1, IBA57, IBTK, ICA1, ICA1L, IDH2, IFI35, IFIT3, IFNLR1, IFT38, IFT54, IGFBP1, IGFBP3, IGSF3, IGSF8, IKZF3, IL11, IL15, IL16, IL17B, IL17C, IL17RB, IL1R1, IL1R2, IL20RA, IL24, IL34, IL4I1, IL6R, IL7, IMPDH1, INAFM2, INKA1, INO80, INPP4A, INPP5B, INPP5F, INSR, INSYN2B, IP6K1, IQGAP2, IQSEC1, IRF8, IRX4, ISG20, IST1, ITFG1, ITGA4, ITIH4, ITPR2, ITPRIP, IVL, IVNS1ABP, IWS1, JAM2, JDP2, JPH1, JPH3, JTB, JUP, KANK1, KANK3, KANSL3, KATNA1, KATNAL1, KBTBD8, KCNA3, KCNAB2, KCNAB3, KCNE1, KCNF1, KCNH1, KCNJ10, KCNJ12, KCNJ3, KCNJ4, KCNJ6, KCNK12, KCNK2, KCNK5, KCNK6, KCNMB4, KCNN2, KCNN4, KCNS1, KCTD12, KCTD16, KCTD19, KCTD6, KDM2B, KDM4B, KDM4C, KIAA1755, KIF12, KIF17, KIF19, KIF1B, KIF21B, KIF25, KIF6, KIFC3, KIZ, KLF5, KLF9, KLHDC8A, KLHL32, KLHL36, KLHL38, KLHL8, KLK8, KMT5A, KPNA7, KRCC1, KREMEN1, KRT17, KRT75, KRT8, KRTAP10-4, KRTAP10-6, KTI12, L2HGDH, L3MBTL1, L3MBTL3, LAMC2, LAMP3, LAMTOR4, LAMTOR5, LARGE2, LARP1, LARS1, LARS2, LAYN, LBX1, LBX2, LCN8, LCNL1, LDHC, LDLRAD1, LEPR, LEPROTL1, LETMD1, LGALS2, LGALS3BP, LGALS4, LGALS7B, LGR6, LHFPL3, LHX8, LHX9, LIMA1, LIME1, LIN9, LITAF, LLGL2, LMNA, LMO1, LMO3, LMO7, LNX1, LONP2, LOXL1, LOXL3, LPAR1, LPAR2, LPCAT2, LPIN1, LRFN3, LRGUK, LRIG3, LRRC17, LRRC20, LRRC37B, LRRC3B, LRRC43, LRRC61, LRRC8B, LRRC9, LRRFIP1, LSMEM1, LTV1, LUC7L2, LVRN, LZTFL1, LZTR1, M1AP, MAB21L1, MAD1L1, MAD2L2, MADD, MAL2, MAML1, MAML2, MAMSTR, MAN2A2, MAP2, MAP2K3, MAP3K10, MAP3K21, MAP3K4, MAP3K7CL, MAP6D1, MAP7, MAP7D2, MAPDA, MAPK11, MAPK1IP1L, MAPK9, MARK1, MARK2, MAT2B, MATR3, MAVS, MBLAC1, MBOAT1, MCFD2, MCIDAS, MCRS1, MDFI, ME1, MED1, MED10, MED18, MED19, MED30, MEF2A, MEF2B, MEF2C, MEGF10, MEGF9, MEIKIN, MEIOC, MELTF, MESP2, METAP1D, METTL21A, METTL24, MFAP3L, MFSD1, MFSD8, MGAT4B, MGAT5B, MGST1, MILR1, MINAR1, MIOX, MIS18BP1, MISO1, MITF, MKX, MLLT10, MLX, MMADHC, MMS22L, MN1, MOCS3, MOGAT1, MOGAT3, MORN5, MOXD1, MPP2, MPV17L2, MRPL10, MRPL14, MRPL15, MRPL20, MRPL21, MRPL36, MRPL38, MRPL43, MRPL44, MRPS24, MRPS27, MRPS6, MRTFB, MSANTD4, MSC, MSH2, MSH4, MST1R, MT1A, MT1G, MT1H, MT1M, MT3, MTA3, MTCH1, MTCL2, MTERF1, MTFR2, MTG1, MTG2, MTHFD1L, MTHFS, MTHFSD, MTRES1, MTRF1, MTSS1, MTSS2, MVD, MXD3, MXRA7, MXRA8, MYDGF, MYH14, MYH16, MYH9, MYL12A, MYLK, MYLK3, MYO15B, MYO1D, MYPOP, MZB1, N4BP3, NANOS3, NANP, NANS, NAPSA, NAT16, NBEA, NBL1, NCALD, NCAM1, NCAM2, NCOA1, NCOA2, NCOA4, NCS1, NDFIP2, NDST3, NDUFA5, NDUFAF6, NDUFB9, NECAB1, NEDD1, NEFH, NEFM, NEIL1, NEK10, NEK4, NEK5, NEK6, NETO1, NETO2, NEURL1, NEUROG2, NFASC, NFE2L3, NFYB, NGLY1, NHLH1, NHLRC3, NHSL1, NIBAN2, NID1, NIF3L1, NIM1K, NIN, NIPAL1, NIPSNAP3B, NIT2, NKX2-3, NLRC3, NLRC5, NLRX1, NMBR, NME2, NME5, NME9, NMT2, NMU, NNAT, NOA1, NOD2, NOL3, NOL4, NOTO, NPAS4, NPNT, NPPA, NPTN, NPTX2, NPY, NR4A1, NRARP, NRBF2, NRG4, NRGN, NRIP3, NRP2, NRROS, NSUN5, NSUN7, NT5C2, NT5C3A, NT5DC2, NT5DC3, NTM, NTMT1, NTRK2, NUAK1, NUAK2, NUCLEOLIN, NUDCD1, NUDT12, NUDT17, NUDT22, NUDT3, NUP155, NUP188, NUP42, NUP58, NUP85, NUPR1, NXF1, NXPE3, OAF, OASL, OBI1, OCEL1, ODC1, ODF2, OGFOD3, OGFR, OLFM2, OLIG3, OMD, OMG, ONECUT1, ONECUT2, OPA1, OPN3, OR10AC1, ORAI2, ORMDL3, OSBPL10, OSBPL2, OSBPL3, OSBPL7, OSTM1, OTP, OTUD4, OTUD7B, OVOL1, OXR1, OXSR1, P2RY1, P2RY6, P3H2, P4HA3, PAAF1, PABPC1L, PACRG, PACSIN2, PAH, PAK4, PALM3, PALMD, PAM, PAPOLB, PAPSS1, PAPSS2, PAQR5, PAQR6, PAQR7, PAQR8, PARM1, PARP12, PARP6, PARP8, PARPBP, PARVB, PARVG, PAX3, PAX9, PCDH10, PCDHA13, PCDHA8, PCDHB1, PCDHB6, PCDHGA10, PCDHGA3, PCDHGA5, PCDHGA9, PCDHGB1, PCDHGB4, PCDHGB6, PCED1A, PCGF5, PCLAF, PCM1, PCMT1, PCP4L1, PCSK2, PCYOX1, PDCD2L, PDCD5, PDCL, PDE12, PDE1A, PDE4DIP, PDE5A, PDE7B, PDGFB, PDGFD, PDGFRL, PDK1, PDLIM2, PDLIM4, PDX1, PDZK1, PDZRN3, PDZRN4, PEDS1, PELI3, PENK, PEPD, PES1, PET117, PEX2, PEX39, PEX5L, PF4, PFKFB3, PFN3, PGAM1, PGAM2, PGBD2, PGM1, PGPEP1L, PGR, PGS1, PHAF1, PHC1, PHETA2, PHF14, PHF20, PHLDA3, PHOSPHO2, PHOX2B, PHYHD1, PHYHIP, PHYHIPL, PHYKPL, PI4KB, PIP4K2A, PIP4P2, PIPOX, PISD, PITPNM1, PJVK, PKD2, PKDCC, PKIB, PKIG, PKMYT1, PKN1, PKN3, PLA2G3, PLA2G4C, PLAAT1, PLAC1, PLAGL1, PLAT, PLB1, PLBD2, PLCE1, PLCL1, PLD5, PLEKHA2, PLEKHA4, PLEKHA7, PLEKHF1, PLEKHG1, PLEKHG4, PLEKHO1, PLEKHO2, PLPP6, PLSCR2, PLTP, PM20D2, PMAIP1, PMEPA1, PMPCA, PNMA2, PNMA8B, PNN, PODNL1, POLB, POLE2, POLR1B, POLR1E, POLR2B, POLR3F, POLR3G, POM121L2, PON2, POP5, POSTN, POTEA, POU2AF1, POU2F1, POU2F3, POU3F2, POU4F1, PPARG, PPCDC, PPHLN1, PPIB, PPIE, PPL, PPM1E, PPM1M, PPP1R12A, PPP1R14C, PPP2CA, PPP2R2D, PPP2R5C, PPP4C, PPP4R3A, PPP6C, PPRC1, PPT1, PRCD, PRDM13, PRDM15, PRDM2, PRDM5, PRELID1, PRELID2, PRICKLE2, PRIM2, PRKAA1, PRKAR2B, PRLR, PRPF38B, PRPF6, PRPSAP2, PRR14, PRR15, PRR15L, PRR18, PRR23B, PRR23C, PRR5, PRRC2B, PRRX2, PRSS3, PRSS53, PRUNE2, PRXL2A, PSD3, PSEN1, PSEN2, PSKH1, PSMB7, PSMC1, PSMD11, PSMD14, PSME2, PSMG2, PSMG4, PTCH1, PTF1A, PTGDR, PTGDR2, PTGDS, PTGER3, PTK2B, PTK7, PTP4A1, PTPDC1, PTPMT1, PTPN1, PTPN3, PTPN6, PTPRJ, PTPRN2, PTPRR, PTPRZ1, PUS7L, PXN, PXYLP1, PYGM, PYGO1, PYROXD2, RAB11FIP1, RAB11FIP2, RAB12, RAB15, RAB17, RAB24, RAB26, RAB34, RAB36, RAB38, RAB3C, RAB3GAP2, RAB42, RAB6C, RAB7B, RAB8B, RAD23B, RADIL, RAE1, RALBP1, RALGDS, RALGPS1, RAMAC, RAN, RANBP1, RANGAP1, RAPGEF1, RAPSN, RARA, RASEF, RASGEF1B, RASGRP1, RASL10B, RASL11B, RASSF1, RASSF4, RASSF5, RAVER1, RBM20, RBP1, RBP4, RBPJ, RBPMS, RBSN, RCBTB1, RCHY1, RDX, REC8, RECK, REEP1, REST, RETSAT, RFC1, RFC5, RFLNA, RFPL2, RFWD3, RFX8, RFXAP, RGCC, RGS12, RGS16, RGS3, RGS5, RGS8, RHBDD1, RHBDF2, RHEB, RHOBTB1, RHOBTB3, RHOC, RHOQ, RHPN2, RIMBP2, RIMS1, RIMS3, RIN3, RIOX2, RIPK4, RIPOR2, RIPPLY2, RIT1, RITA1, RLN2, RMC1, RMI1, RMP64, RNF111, RNF130, RNF14, RNF144B, RNF181, RNF220, RNF224, RNF25, RNF44, RNGTT, ROBO3, ROPN1B, RP1, RPAP2, RPF2, RPL11, RPL13, RPL17, RPL22, RPL26L1, RPL27A, RPL3, RPL31, RPL35, RPL37A, RPP40, RPS15A, RPS2, RPS6, RPS6KL1, RPSA, RPTN, RPUSD4, RRBP1, RRP12, RSPH14, RSU1, RTN2, RTN4IP1, RUFY1, RUNDC3B, RUNX1T1, RUNX2, RUSC1, RUSC2, RUVBL1, RWDD2B, RXRA, RYBP, RYK, S100A16, S100A2, S100A3, S1PR3, S1PR5, SACK1E, SACK1F, SALL4, SAMD10, SAMD15, SAMD5, SAMM50, SASH1, SAXO1, SAXO6, SBF1, SBSPON, SCAF8, SCAMP5, SCD, SCD5, SCFD1, SCIMP, SCMH1, SCRG1, SCRN3, SCUBE3, SCYL1, SDC4, SDE2, SDF2L1, SDHD, SDR42E1, SEC11C, SEC16A, SEC22A, SEC23B, SEC23IP, SEC24D, SEC31B, SECTM1, SEL1L3, SELENOM, SEMA3B, SEMA3C, SEMA4B, SEMA7A, SENP8, SEPTIN3, SEPTIN8, SEPTIN9, SERAC1, SERPINE2, SERTAD3, SEZ6, SF3B5, SFXN2, SGK1, SH2D3C, SH2D4A, SH2D4B, SH3BGRL2, SH3BP1, SH3GL2, SH3PXD2A, SH3PXD2B, SH3RF1, SH3TC1, SHANK1, SHANK2, SHB, SHOX2, SHROOM1, SHTN1, SIAH1, SIAH3, SIK3, SIKE1, SIMC1, SIPA1, SIRAL2, SIRT2, SLA2, SLAMF8, SLAMF9, SLC10A7, SLC12A6, SLC13A3, SLC15A3, SLC16A10, SLC16A14, SLC16A9, SLC19A1, SLC1A5, SLC22A11, SLC25A15, SLC25A19, SLC25A33, SLC25A37, SLC25A38, SLC25A46, SLC25A51, SLC26A4, SLC27A2, SLC2A6, SLC2A8, SLC33A1, SLC34A2, SLC35C1, SLC35F5, SLC35G2, SLC36A4, SLC37A4, SLC38A1, SLC39A4, SLC41A1, SLC41A2, SLC43A3, SLC45A1, SLC46A1, SLC46A2, SLC47A2, SLC48A1, SLC5A10, SLC5A2, SLC67A2, SLC6A2, SLC6A6, SLC6A7, SLC7A6OS, SLC8A1, SLC9A2, SLCO2A1, SLCO3A1, SLCO4C1, SLCO5A1, SLFN12L, SLIT3, SLITRK1, SLITRK3, SLX9, SMAD2, SMAD5, SMAD9, SMARCA4, SMARCD2, SMARCD3, SMIM19, SMIM32, SMIM33, SMPD3, SMTN, SNAI1, SNAI3, SNAP25, SND1, SNED1, SNN, SNORC, SNRPC, SNRPG, SNRPN, SNUPN, SNX2, SNX24, SOAT1, SORBS3, SORL1, SOS2, SOSTDC1, SOX17, SP7, SPAG17, SPAG6, SPAG9, SPATA25, SPATA32, SPATS2, SPATS2L, SPECC1, SPINK4, SPIRE2, SPMAP2L, SPON1, SPOPL, SPP1, SPRY4, SPRYD3, SPTBN1, SPX, SQSTM1, SRC, SRD5A2, SREBF2, SRF, SRMS, SRP19, SRPK1, SRPRB, SRSF11, SRSF5, SRXN1, SST, SSU72, ST3GAL2, ST6GALNAC2, ST6GALNAC6, ST7, STAB1, STAC, STARD10, STAU2, STBD1, STC2, STEAP2, STK32C, STK36, STK38, STMN3, STMND1, STON1-GTF2A1L, STON2, STPG4, STRIT1, STRN, STX10, STX11, STX2, STXBP1, STXBP6, SUCLG2, SULF1, SUMF2, SUMO3, SUPT3H, SUPT7L, SUPV3L1, SURF2, SUSD2, SVIL, SYBU, SYCE1, SYCE1L, SYNC, SYNGR1, SYNJ2, SYNPO, SYPL2, SYS1, SYT15, SYTL1, SYTL2, SYTL3, TAC1, TACR1, TAF6, TAFA4, TAGLN, TAL1, TANC1, TANGO2, TAOK3, TAS2R5, TASP1, TAX1BP1, TBC1D10C, TBC1D15, TBC1D16, TBC1D32, TBC1D9B, TBL2, TBL3, TBR1, TBX20, TBX5, TCEA1, TCERG1, TCF24, TCF25, TCF7, TCF7L1, TCFL5, TCIRG1, TDRD10, TDRD12, TEDC1, TEKTL1, TELO2, TERT, TES, TESMIN, TEX2, TEX264, TEX53, TFDP2, TFPI, TFPI2, TGFB1I1, TGFBR2, TGIF1, TGM6, THADA, THAP5, THEMIS2, THRA, THRB, TICAM2, TIGD3, TIGD4, TIMM10, TIMM10B, TINAGL1, TJAP1, TJP2, TLCD4, TLCD5, TLK2, TLR5, TLX2, TLX3, TM2D3, TM4SF18, TM4SF4, TMBIM1, TMCC3, TMED4, TMEM101, TMEM108, TMEM131L, TMEM132D, TMEM138, TMEM145, TMEM158, TMEM167B, TMEM185B, TMEM191B, TMEM214, TMEM232, TMEM238, TMEM243, TMEM254, TMEM26, TMEM263, TMEM268, TMEM35B, TMEM38B, TMEM39A, TMEM41A, TMEM62, TMEM70, TMEM72, TMEM9, TMEM91, TMEM92, TMIE, TNFAIP3, TNFAIP8, TNFRSF11A, TNFRSF12A, TNFRSF19, TNFSF10, TNIP3, TNPO1, TNPO2, TNS2, TOMM22, TOMM5, TOP1, TP53BP1, TP53I11, TPBG, TPRA1, TRAF5, TRAK1, TRAPPC11, TRAPPC9, TRIAP1, TRIL, TRIM28, TRIM36, TRIM56, TRIM65, TRIM71, TRMT61B, TRMU, TRNAU1AP, TRNP1, TRNT1, TROAP, TRPA1, TRPC6, TRPS1, TRPV1, TSGA10IP, TSLP, TSPAN11, TSPAN14, TTC12, TTC14, TTC17, TTC19, TTC27, TTC28, TUBA4A, TUBB2B, TULP4, TUSC2, TUT4, TVP23C, TXNRD2, TYRO3, UAP1L1, UBAP2, UBB, UBE2D1, UBE2G1, UBR5, UCHL1, UCK2, UCKL1, UGCG, ULBP1, ULBP3, ULK1, ULK2, UMODL1, UNC119B, UNC13D, UNC93B1, UQCC3, UQCC5, URI1, USH2A, USP19, USP28, USP31, USP39, USP4, USP46, UTF1, UTP11, UTP6, VANGL2, VAPB, VASH2, VAX1, VCP, VEPH1, VGLL3, VIPR1, VMA22, VPS72, VSTM2A, VSTM4, VWA2, VWA3B, VWC2, VWC2L, VWCE, VWDE, WDR6, WDR74, WDR83OS, WDR87, WDR93, WFIKKN2, WHRN, WIPF1, WNT2B, XPNPEP1, XPO7, XPOT, XRCC4, XRCC5, XRN1, XYLT2, YARS1, YJU2B, YOD1, YPEL1, YPEL4, YTHDC2, YTHDF1, YTHDF2, YWHAB, YWHAH, ZACN, ZAR1, ZBTB3, ZBTB32, ZBTB38, ZBTB43, ZC3H12D, ZC3H18, ZCCHC7, ZCCHC8, ZCCHC9, ZDBF2, ZDHHC7, ZFAND2B, ZFHX3, ZFP1, ZFP41, ZFP42, ZFP62, ZFP64, ZFR, ZFYVE19, ZIC1, ZIC4, ZIC5, ZKSCAN2, ZKSCAN8, ZMYM2, ZMYND12, ZMYND15, ZMYND8, ZNF112, ZNF132, ZNF140, ZNF148, ZNF180, ZNF2, ZNF208, ZNF223, ZNF232, ZNF236, ZNF239, ZNF24, ZNF276, ZNF283, ZNF304, ZNF32, ZNF34, ZNF37A, ZNF384, ZNF385B, ZNF396, ZNF397, ZNF439, ZNF443, ZNF471, ZNF473, ZNF492, ZNF497, ZNF511, ZNF517, ZNF525, ZNF532, ZNF534, ZNF554, ZNF560, ZNF571, ZNF578, ZNF579, ZNF580, ZNF597, ZNF605, ZNF613, ZNF638, ZNF644, ZNF653, ZNF655, ZNF677, ZNF692, ZNF699, ZNF708, ZNF713, ZNF730, ZNF736, ZNF749, ZNF75A, ZNF764, ZNF770, ZNF771, ZNF775, ZNF793, ZNF829, ZNF839, ZNF852, ZNF99, ZNHIT2, ZP1, ZSCAN18, ZSCAN20, ZSCAN22, ZSCAN23, ZSWIM2, ZSWIM9
Column: NIHMS2136570-supplement-Table_S3.xlsx-Hypermethylation-Hypermethylated_only_in_Fib

Genes (576): ABCB6, ACHE, ACIN1, ACSL6, ACSS3, ACTG2, ACTR3C, ADAMTS10, ADGRE3, AFAP1L2, AGBL1, AGPAT4, AHSP, ALG8, ALX3, AMER2, ANKDD1B, ANKLE2, ANKRD17, ANKRD6, ANXA2R, AOC2, APOB, ARHGAP21, ARHGAP22, ARID5B, ASB5, ASCL2, ASCL4, ATG10, ATG9B, ATMIN, B3GALNT1, B3GALT1, B3GALT5, BAAT, BAG2, BCL2L1, BET1, BMP3, BMPR1B, BPIFC, BRD1, BTBD8, BTG2, C10orf53, C18orf32, C19orf53, C1orf94, CACNB2, CADM2, CALN1, CAMLG, CARTPT, CASC3, CBR1, CCDC107, CCDC175, CCNL2, CD1E, CDC14C, CDC50B, CDK20, CEACAM18, CELF2, CENPA, CENPP, CEP76, CEP78, CES3, CFAP53, CFLAR, CHD9, CHI3L2, CHRDL2, CHRNA3, CHST8, CLIP3, CLRN1, CNIH3, CNNM1, CNP, CNTN3, CNTN4, CNTNAP4, COL5A3, COX7B2, CPNE6, CPNE8, CRYBA2, CRYL1, CSGALNACT2, CSTPP1, CTNNA1, CTNNA2, CUX2, CXCL1, CXCL8, CYP19A1, CYP3A5, CYP4F12, D2HGDH, DEMA1, DENND2D, DEPDC7, DHRS1, DNAAF2, DNAAF3, DNAJB11, DNAJB13, DNLZ, DOCK10, DPEP2, DPP10, DPP6, DRC4, DRC8, DRD3, DUOXA2, DUSP2, EAPP, ECE2, ECEL1, EDNRB, EFNA4, EHD2, EIF3D, ELAVL2, ENC1, ENDOG, ENDOV, ENSA, EPM2A, EPO, ERCC5, ERVW-1, EXD2, EXO5, EYA1, EZH2, FADS1, FAIM, FAM149B1, FAM187B, FAM217B, FANCG, FAP, FBRS, FBXO4, FDFT1, FER, FGD4, FLT4, FOXA2, FOXD2, FOXE1, FRRS1, FRZB, GAB4, GABRA2, GABRA6, GALNT3, GALNT9, GAS2L3, GATA4, GATC, GATM, GGCT, GHSR, GIMAP4, GIMAP5, GLIPR1, GLYATL2, GNB3, GNG11, GNG5, GON4L, GPM6A, GPN1, GPR135, GPR83, GPRC5C, GPRC6A, GRAMD1B, GRIK2, GRM7, GRXCR1, GSTM4, GTPBP10, GYPE, H2AJ, H3C7, H4C16, HABP2, HARS1, HASPIN, HDLBP, HIRIP3, HMGB4, HMX1, HNRNPM, HOXC12, HOXC13, HOXC4, HOXD10, HPS1, HS3ST3B1, HS3ST4, HSP90AA1, HSPA2, HTR3D, IFT122, IFT74, IGFBP7, IL22RA2, INPP5E, INSL3, INTS12, IRS1, ITIH1, IZUMO2, KATNIP, KCNC1, KCNG2, KCNIP4, KCNQ3, KCNS3, KDR, KHK, KIAA0513, KIAA1143, KIF26A, KLF4, KLHDC9, KRT1, KRT25, KRT26, KRT7, KRTAP13-4, KRTAP15-1, KRTAP7-1, KRTAP9-1, KY, KYAT1, LAMC3, LBHD2, LBP, LCA5, LDHA, LMX1A, LNP1, LPA, LRIT3, LRRC4C, LRTM1, LTF, LYNX1, LYPD6B, LYRM2, MAP2K1, MAP4K2, MAST2, MATCAP2, MCMDC2, MED7, MFN1, MGLL, MISP3, MKLN1, MKRN3, MLH3, MLLT1, MMAB, MMP14, MNX1, MOB4, MOBP, MRPL12, MS4A3, MSL1, MTIF2, MTMR2, MTUS2, MUSTN1, MVP, MYBPC1, MYOD1, NAAA, NACA, NAGS, NAPA, NAV3, NCKAP5, NDOR1, NDST1, NDUFB1, NEUROD1, NFE2L1, NGEF, NGRN, NHLRC1, NIPAL3, NKAPD1, NLRP12, NLRP14, NLRP3, NME3, NME6, NOS1, NPAS3, NPM2, NRAS, NSL1, NXPE1, ODAD3, OLIG2, OOSP2, OR10K1, OR10K2, OR11L1, OR13F1, OR13G1, OR1I1, OR1J1, OR1L6, OR2A14, OR2AG2, OR2B6, OR2D3, OR2F1, OR2M2, OR2T33, OR2Y1, OR4K1, OR4K3, OR4N2, OR5AR1, OR5L2, OR6K6, OR6P1, OSBP2, OSBPL9, P2RX2, PACRGL, PACS1, PALM2AKAP2, PAQR3, PARP9, PCDHGC3, PDE10A, PDE4B, PDE6C, PDYN, PEG3, PEMT, PF4V1, PGAM5, PGLYRP4, PHACTR1, PHB1, PI15, PICK1, PIGX, PIK3R1, PIK3R2, PIK3R6, PLA2G2A, PLAAT5, PLCH1, PLEKHA5, PMFBP1, PML, PNLIPRP1, PNMA1, POLH, POLR2I, POMT1, PPARGC1B, PRAC2, PRR29, PSTK, PTGER4, PTPRE, R3HDM2, RAB14, RAD21L1, RANBP9, RAP1A, RARB, RASAL2, RASL11A, RAX, RBM12B, RBM23, RBM48, RCAN1, RELB, RGS6, RGS7BP, RIOX1, RNF133, RPL14, RPL32, RPS13, RSL1D1, RUFY3, S100A10, SACK1A, SASS6, SEMA5B, SEPSECS, SFT2D3, SGPP1, SGTB, SHFL, SHISA2, SHISA8, SIGLEC12, SIGLEC7, SIGLECL1, SIRPG, SIX4, SKOR2, SLAIN1, SLC1A6, SLC23A3, SLC25A25, SLC35D2, SLC35F4, SLC50A1, SLC6A11, SLFN13, SMAD7, SMC5, SMIM18, SMIM43, SMIM7, SMYD2, SNAPC5, SNRNP35, SNRNP40, SNX14, SNX8, SORBS2, SOX30, SP3, SP9, SPAG5, SPATA31H1, SPATA9, SPDYA, SPINK8, SPOUT1, SPRED2, SPRY1, SRPK2, SRRD, SRSF1, SS18L2, SSC5D, ST3GAL4, STAG3, STIL, STK11IP, STK25, STK32A, STPG2, STRAP, STX12, STX1B, STXBP2, STYX, SV2B, TACR3, TBC1D5, TBKBP1, TBX3, TCF7L2, TCL1B, TEFM, TENM2, TENT2, TFB2M, THAP6, THY1, TINAG, TLX1, TMEM132E, TMEM179B, TMEM216, TMEM38A, TMEM94, TMPRSS2, TNFRSF10D, TOGARAM1, TOPORS, TOX2, TPK1, TPMT, TREX1, TRHR, TRIM34, TRIM4, TRIM54, TRIM61, TRIML2, TRPM2, TSC22D2, TSPAN33, TSPO2, TUBB1, TWIST2, TYSND1, UGT2B11, ULBP2, UNC13B, UNC45A, USP44, USP54, VENTX, VIPR2, VIRMA, VN1R2, VN1R4, WDR55, WDR83, WNT1, WNT10B, WNT11, WSCD2, XRCC3, XRRA1, ZBTB20, ZBTB6, ZC3H4, ZCCHC14, ZNF141, ZNF217, ZNF233, ZNF234, ZNF250, ZNF257, ZNF296, ZNF334, ZNF382, ZNF43, ZNF433, ZNF461, ZNF462, ZNF479, ZNF490, ZNF513, ZNF528, ZNF566, ZNF567, ZNF577, ZNF581, ZNF585B, ZNF587B, ZNF608, ZNF665, ZNF667, ZNF679, ZNF687, ZNF69, ZNF726, ZNF727, ZNF789, ZNF8, ZNF805, ZNF83, ZNF836, ZNF875, ZNF879, ZNF93, ZSCAN5A
Column: NIHMS2136570-supplement-Table_S3.xlsx-Hypermethylation-Hypermethylated_only_in_iNSC

Genes (9): FABP7, NES, PAX6, PTPRZ1, SOX11, SOX2, SOX4, TUBB2B, YBX1
Column: NIHMS2136570-supplement-Table_S4.xlsx-Fig_3C-Table_S4

Genes (9): CKB, CLU, CST3, ERLEC1, HES1, ID4, MT1X, PTN, SLC1A3
Column: NIHMS2136570-supplement-Table_S4.xlsx-Fig_3D-Fig_3D

Genes (7): ASCL1, CBFA2T2, DCX, ELAVL4, NHLH1, SOX11, SOX4
Column: NIHMS2136570-supplement-Table_S4.xlsx-Fig_3E-Fig_3E

Genes (5): CSPG4, MBP, MOG, OLIG1, OLIG2
Column: NIHMS2136570-supplement-Table_S4.xlsx-Fig_S3A-Fig_S3A

Genes (6): BST2, IFIT1, IFIT2, IFIT3, IFITM3, SAMHD1
Column: NIHMS2136570-supplement-Table_S4.xlsx-Fig_4A-Fig_4A; NIHMS2136570-supplement-Table_S7.xlsx-interferon_gene_signature-gene_symbol

Genes (15): ADAM10, CDK8, DTX4, HDAC9, HES5, JAG1, MAML2, MAML3, MAMLD1, MIB1, NEURL1B, NOTCH1, TBL1XR1, TLE1, TLE4
Column: NIHMS2136570-supplement-Table_S4.xlsx-Fig_4A-Unnamed_2

Paper: PMC12834227 (part 2 of 6)
